Paper: PMC7919271
Gene lists read by software from the paper's tables and supplementary files (Rummagene). Names were converted to human gene symbols, whatever the organism studied; row order is not kept.

Column: animals-11-00504.nxml--Item
Caption: to design primer sequences, which are shown as gene-specific forward and reverse sequences in **Table 2**  Gene specific primer sequences for the gene expression of tight junction proteins and inflammatory cytokines in ileal tissueCLDN1CLDN2CLDN3CLDN4OCLNMUC1TNF-αIL-1βIL-6INF-γMCP118S rRNA
Genes (8): MUC1 CCL2 CLDN1 IL6 OCLN CLDN2 CLDN4 CLDN3
